Paper: PMC12746968
Gene lists read by software from the paper's tables and supplementary files (Rummagene). Names were converted to human gene symbols, whatever the organism studied; row order is not kept.

Column: medi-104-e46769-s001.xlsx-S3_Regulatory_Gene_Sets-Positive
Genes (763): ABCC3, ABHD3, ABR, ABTB2, ACBD7, ACOT7, ACOT9, ACTN1, ACTN4, ACVR1, ADGRF1, ADK, ADORA1, AFAP1, AGRN, AHNAK2, AHR, AK4, AKIRIN2, ALDH1A3, ALDH3B1, ALOX15B, ALOX5, AMIGO2, AMOT, ANGPTL4, ANKH, ANKLE2, ANKS6, ANXA1, ANXA2, ANXA3, ANXA4, ANXA5, AP3S1, APLP2, ARAP1, ARF6, ARHGAP1, ARHGAP10, ARHGAP23, ARHGAP44, ARHGEF2, ARL6IP5, ARL6IP6, ARL8B, ARSJ, ATIC, ATP1B3, ATP6V1B2, AVPI1, AXL, B3GNT3, B3GNT7, B4GALNT3, B4GALT5, BAG3, BAIAP2, BASP1, BCAS4, BCL10, BCL2L1, BCL3, BHLHE40, BHLHE41, BID, BLACAT1, BMAL1, BMERB1, BMP1, BRINP1, BTG3, C12orf76, C1orf116, C1orf216, C1orf226, C2CD4B, C4A, C4B, CA13, CALD1, CALM2, CAMK2N1, CANT1, CAP1, CAPN2, CAST, CATSPER1, CAV1, CAV2, CAVIN1, CBLN1, CBR3, CBX3, CC2D1B, CCDC71L, CCDC80, CCL17, CCND1, CD164L2, CD1A, CD207, CD276, CD55, CD58, CD59, CD82, CDC42BPG, CDC42EP1, CDC42EP3, CDC42EP5, CDCA4, CDCP1, CDH11, CDH3, CDH6, CDK2, CDK7, CDKAL1, CDKN2B, CDO1, CEACAM6, CEP170B, CFH, CHEK2, CHI3L1, CHPF2, CHST15, CHST2, CLCF1, CLDN1, CLDN10, CLDN16, CLDN4, CLDN7, CLDN9, CLEC16A, CLIP2, CLSTN1, CLU, CMTM6, CNP, COL16A1, COL8A1, COL8A2, COMP, CORO1C, CORO2A, COXFA4L3, CRB3, CREB5, CRLF1, CSF2, CSGALNACT2, CST6, CTDSPL, CTHRC1, CTNNAL1, CTSC, CTSH, CTTN, CTXN1, CUL7, CXCL14, CXCL17, CXCL2, CXCL8, CXXC5, CYP1B1, CYP2S1, DAB2IP, DAPK2, DCBLD2, DCSTAMP, DCUN1D3, DDB2, DEGS1, DEPDC1B, DERL1, DHRS3, DIRAS3, DLGAP4, DOCK11, DOCK9, DOK7, DONSON, DPP4, DPY19L1, DRAM1, DSC2, DST, DTX4, DUSP4, DUSP5, DUSP6, ECE1, EDEM1, EHD2, EHF, ELF3, ELK1, ELOVL7, ELP2, EMILIN2, EMP2, ENDOD1, EPHA10, EPHA2, EPHA4, EPHB3, EPS8, ERBB3, ERI1, ERO1A, ESYT1, ETHE1, ETV4, EVA1A, EVPL, F11R, F2RL1, FAAH2, FAM110C, FAM111A, FAM114A1, FAM20A, FAM20C, FAM43A, FANCE, FAS, FAXC, FBN3, FBXO41, FCER1A, FCHSD1, FGF2, FGFBP1, FIGNL1, FLII, FLNA, FN1, FNDC4, FOSL2, FOXQ1, FRMD6, FSTL3, FUCA1, FYN, FZD7, G0S2, GAB2, GABRB2, GALE, GALNT12, GALNT7, GAP43, GATA3, GATAD2A, GBP3, GDF15, GGA3, GGCT, GJB3, GLIS2, GLMP, GLS, GNB5, GOLGA7B, GOLT1A, GPR153, GPRC5B, GRAMD2B, GRB7, GRHL3, GSN, GTF2IRD1, H2AC25, HACD1, HDGF, HLA-G, HMGA1, HMGA2, HMGXB3, HNRNPA1, HNRNPC, HPN, HPSE, HRH1, HTT, ICAM1, ICAM5, IER3, IER5L, IFIT5, IFNGR1, IGF2BP2, IGFBP6, IGFL2, IGSF3, IGSF9, IL13RA1, IL17RD, IL1RAP, IL1RN, IL23A, IL33R, IL36R, INF2, INHBB, INPP4A, INPP5F, IRAK2, IRS2, ITGA2, ITGA3, ITGB1BP1, ITGB4, ITGB6, ITGB8, ITPKC, JPH1, JUP, KANK2, KCNJ2, KCNK15, KCNN4, KCNQ3, KCNS3, KCTD17, KDELR3, KDSR, KIAA1217, KLF16, KLF8, KLHL2, KLK10, KLK11, KLK7, KRT19, KRT80, LAD1, LAMA1, LAMB3, LAMC2, LAMP5, LASP1, LCN2, LDHA, LDLR, LDLRAD3, LEMD1, LENG9, LEPROTL1, LGALS3, LIF, LIMK1, LIPH, LLGL1, LMNA, LMO7, LOC102724197, LOX, LPAR5, LPIN2, LRATD1, LRG1, LRP1, LRRC8A, LTBP1, LTBP2, LTBP3, LUM, LURAP1L, LY6E, LY6G6C, LY75, LYN, LYNX1, MACC1, MAFF, MAMLD1, MAP2, MAP3K6, MAP4, MAP7D1, MAPK13, MAPKAPK2, MAPKAPK3, MARVELD1, MBOAT2, MCTP2, MCUB, MED15, MEDAG, MEGF6, MEGF9, MELTF, MET, METTL18, MEX3D, MFGE8, MGAT3, MGAT4B, MGRN1, MICAL2, MIDN, MIEF2, MIF4GD, MISP, MLPH, MLXIPL, MMP14, MMP16, MMP7, MPRIP, MPZL2, MPZL3, MRC2, MREG, MROH6, MSMO1, MSN, MST1R, MTAP, MTHFD1L, MTMR11, MUC1, MUC20, MUC21, MVP, MXRA8, MYH10, MYO1D, MYO1G, NAB2, NAMPT, NBEAL2, NBL1, NDEL1, NECTIN4, NET1, NFE2L3, NFKBIZ, NGEF, NHSL2, NIBAN1, NIBAN2, NIFK, NIPAL2, NMU, NOD1, NOX4, NPC1, NPC2, NPTXR, NRCAM, NRP2, NT5E, NUDT17, NXN, OCIAD2, OSBPL5, OSMR, P2RY6, P4HA2, PABPC4, PACS1, PALM, PALM3, PAM, PAPLN, PAPSS1, PARD3, PARP4, PARVA, PC, PDE5A, PDE9A, PDLIM4, PEA15, PELI1, PERP, PGM2L1, PHF13, PHLDA2, PHYHIP, PKM, PLA2G4A, PLAG1, PLAU, PLAUR, PLCD1, PLCD3, PLEKHA4, PLEKHA6, PLEKHG4, PLEKHG5, PLEKHM2, PLEKHN1, PLIN2, PLK3, PLP2, PLPP2, PLRG1, PLS3, PLXDC2, PLXNA3, PLXNB2, PLXNC1, PMAIP1, PNP, POFUT4, POLR3C, PON2, POU2F3, PPA1, PPL, PPP1R1B, PPP4R1, PPRC1, PPT1, PRICKLE1, PRIM2, PROS1, PROSER2, PRR15, PRSS22, PRSS23, PSD3, PTGS2, PTK2B, PTPRE, PTPRF, PTPRU, PTTG1IP, PYGB, PYGL, QPCT, QSOX1, RAB11FIP4, RAB27A, RAB31, RAD18, RAD23B, RAI14, RAI2, RARG, RASAL1, RASD2, RASGEF1B, RBBP8, RBM15B, RBM17, RCC1, RELA, REXO2, RHBDF1, RHOA, RIPK2, RND3, RNF115, RNF139, RNF149, RNF227, RNF24, RSPO4, RTKN, RTN4R, RUNX1, RUNX2, RXRG, RYR1, S100A1, S100A10, S100A11, S100A16, S100A2, S100A4, S100A5, S100A6, S100B, SAMD4A, SCARA3, SCEL, SCN1B, SCNN1A, SDC3, SDC4, SDK1, SEC14L2, SEL1L3, SEMA3B, SEMA4C, SEMA4F, SEPTIN11, SEPTIN9, SERPINA1, SERPINB8, SERTAD2, SEZ6L2, SFN, SFTPB, SFXN3, SGK3, SGMS2, SH2D4A, SH3BP2, SHROOM4, SIAH2, SIGLEC15, SIPA1L1, SLC15A4, SLC16A3, SLC17A5, SLC1A5, SLC20A1, SLC22A31, SLC25A37, SLC27A2, SLC27A6, SLC2A1, SLC2A13, SLC2A3, SLC30A2, SLC34A2, SLC35F2, SLC6A12, SLC6A6, SLCO4A1, SLPI, SMARCA4, SMIM3, SNAP25, SNX1, SNX22, SNX33, SNX8, SOX4, SPATS2L, SPECC1, SPHK1, SPINK2, SPINT1, SPOCK2, SPSB1, SPTBN2, SRC, SREBF1, SRGAP2, SRGAP3, SSPN, ST14, ST6GALNAC5, STAC, STK26, STK32A, STK38, STOM, STRA6, STRADB, SULF1, SULF2, SULT2B1, SUSD4, SYNPO, SYT12, SYTL2, SYTL5, TACSTD2, TAF1D, TAGLN2, TBC1D2, TCF7, TCIM, TCP11L1, TDRKH, TEAD3, TENT5A, TFAP2C, TGFA, TGFBR1, TGIF1, TGM1, TGM2, THBS1, THEMIS2, THOC5, TIAM1, TICAM1, TIMP1, TIPARP, TLCD2, TLCD3A, TM4SF1, TM4SF4, TMC6, TMCC3, TMEM100, TMEM163, TMEM184A, TMEM237, TMEM41A, TMEM43, TMEM59L, TMEM63A, TMEM63B, TMEM79, TMEM87B, TMEM92, TMEM98, TMPRSS4, TMPRSS6, TMT1B, TNC, TNFRSF12A, TNFRSF21, TNFSF15, TOMM34, TOP6BL, TOR4A, TP53BP2, TPBG, TPD52L1, TPM3, TRAK2, TRIM14, TRIM29, TRIM38, TRIM47, TSN, TTC39B, TTL, TUBA4A, TUBB6, TUSC3, UAP1, UBE2B, UBE2E2, UBQLN4, UNC5CL, UPP1, USP4, VASN, VCAN, VMP1, VSTM2L, VWA5A, WASF1, WDR1, WDR55, WLS, WNT10A, WTIP, XPR1, YBX3, YWHAZ, ZC3H12A, ZFP36L1, ZHX2, ZNF100, ZNF395, ZNRF2, ZYX

Column: medi-104-e46769-s001.xlsx-S3_Regulatory_Gene_Sets-Negative
Genes (626): AACS, AAK1, ABHD6, ABTB3, ACACB, ACAD10, ACKR3, ACOX2, ACSF2, ACSS1, ACTMAP, ACVR1B, ADAMTS5, ADGRA3, ADIPOR2, ADM2, AK2, AKT2, ALDH1A1, ALDH1B1, ALDH2, ALDH4A1, ALDH7A1, ALKBH5, ANAPC16, ANK3, ANKEF1, ANKRD46, ANKRD9, ANXA6, AP4S1, AQP4, ARHGAP24, ARHGEF10L, ARHGEF28, ARHGEF4, ARHGEF40, ARHGEF9, ARL4D, ARV1, ASAP3, ASB8, ASTE1, ATF7IP2, ATG10, ATG13, ATG4C, ATP6V0E2, ATPSCKMT, AXIN2, B3GALNT2, BANK1, BAP1, BBOF1, BCCIP, BCL2, BDH1, BEX1, BLMH, BMP7, BMP8A, BMP8B, BOLA3, BRD2, C16orf89, C17orf75, C2CD2, C3orf18, C4orf33, C6orf89, C8orf33, C8orf48, CA12, CABLES1, CADPS2, CAMK1D, CAMK2G, CAND2, CCDC146, CCDC149, CCDC170, CD24, CDADC1, CDNF, CDON, CEBPA, CEP70, CFAP53, CFAP96, CFL2, CGNL1, CHST14, CKMT2, CLCNKB, CMBL, CNNM2, COA1, COL23A1, COPZ2, COQ7, COX10, CPAP, CRABP1, CRCP, CRY2, CSGALNACT1, CSRP2, CTH, CTIF, CUX1, CXXC4, CYP27B1, CYTH3, DAAM2, DCAF4, DENND6A, DEPTOR, DGAT2, DGLUCY, DHODH, DHRS7, DIO1, DIO2, DIPK1A, DIS3L, DNAAF11, DNAI4, DNAI7, DNAJC25, DNAJC5, DNALI1, DPY19L2, DRC2, DRC9, DTWD1, DUOX1, DUOX2, DUOXA2, DUS4L-BCAP29, DUSP22, DYNLL2, DZANK1, DZIP3, EBAG9, EBF4, EDN3, EEF1AKMT3, EEF1AKMT4, EIF2B2, EIF2D, ELMO1, ELMOD2, ELOA, EMID1, EML1, ENTREP1, EPHX1, ERO1B, ESM1, ETFRF1, F8, FAABTP, FAHD2A, FAM117A, FAM13A, FAM167A, FAM185A, FAM227B, FAM234B, FAM240C, FAM53B, FAM76A, FARS2, FASTKD1, FAXDC2, FBLN7, FBXL5, FBXO16, FBXO9, FCGBP, FDX1, FHIT, FHL1, FKBP4, FOXE1, FREM2, FRRS1, FTCDNL1, FZD8, GALNT10, GALNT17, GATC, GATM, GBA2, GCFC2, GDPD1, GGT7, GIN1, GLB1L2, GLRX2, GLT8D1, GNA14, GNAS, GON7, GORASP1, GOSR2, GPAM, GPAT3, GPER1, GPR155, GPR160, GPT2, GSTM3, GSTM4, GTF3C1, H1-2, H2AZ2, H2BC12, H2BC21, H2BC4, H3C6, H4C8, H4C9, HDAC1, HDAC4, HEBP1, HES1, HGD, HHEX, HK1, HKDC1, HLF, HMBOX1, HMGN5, HSDL1, HSDL2, HSPB7, ID4, IFT140, IFT20, IFT70A, IFT88, IFTAP, IGFBPL1, IL22RA1, IMPA2, INAFM2, INPP5A, INPP5J, INPPL1, IP6K3, IPO13, IQCE, IQGAP2, IRS1, ISCA1, ISM1, ITFG2, ITPR1, IVD, IYD, JAZF1, JHY, KCNAB1, KCNIP3, KCNK3, KCNQ1, KCTD10, KCTD15, KCTD2, KDM2B, KDM4B, KIT, KIZ, KLF15, KLHL23, KLHL3, KMT5A, KPNA5, LAYN, LCLAT1, LDAH, LDHD, LGI3, LGMN, LIFR, LIPT2, LMAN2L, LMOD1, LNP1, LPGAT1, LRIG1, LRP2, LRRC2, LRRC28, LRRC8D, LRRFIP2, LYPLAL1, LZIC, MACIR, MACO1, MAFB, MAGI1, MAOB, MAP6, MAP7D3, MAPDA, MAPK8, MAPK8IP1, MAPKAP1, MARK3, MARVELD2, MATN2, MDH1B, ME1, MED20, MED29, MINDY1, MIOX, MIS12, MKKS, MLLT3, MLYCD, MMACHC, MMD, MMP15, MOCS2, MOK, MRPL32, MRPS14, MRPS31, MRRF, MRS2, MT1E, MT1F, MT1G, MT1H, MT1M, MTARC1, MTARC2, MTERF4, MTIF3, MTMR4, MTURN, MTX2, NAA20, NAA40, NADK2, NALF2, NAP1L5, NAPA, NATD1, NCAM1, NDFIP1, NDRG2, NDUFA5, NECAB3, NEK11, NEXN, NFIA, NFS1, NFYC, NLK, NME5, NPR3, NQO1, NSMCE3, NSUN4, NT5C3B, NUCB2, NUDT16, NUDT9, NUP62CL, OAZ2, OCIAD1, OGDHL, OLFM2, OR2W3, OTOS, OXSM, PAIP2B, PARP8, PAX8, PBX3, PBX4, PCBD2, PDE8A, PDE8B, PEX11A, PGF, PGGT1B, PHLPP1, PIAS2, PIERCE2, PIH1D2, PIR, PLA2R1, PLEKHJ1, PNMA8A, PNPLA4, PNPO, POLI, POLR3F, POMT2, PPARGC1A, PPM1L, PPP1R13B, PRDM11, PRDM16, PRDX1, PRICKLE2, PRKACB, PRKCQ, PRPSAP1, PRR15L, PRSS16, PRTFDC1, PRUNE1, PRXL2A, PSPH, PTGR3, PWWP3B, PXMP4, QDPR, RAB19, RAB28, RAC3, RAD51D, RANBP10, RAP1GAP, RARB, RAVER2, RBBP8NL, RBPMS2, RCAN2, RCBTB2, RDH11, RDH13, REPIN1, RGN, RGS16, RHOBTB1, RIC8B, RIDA, RILPL1, RILPL2, RIOK2, RMDN1, RND1, RND2, RPP14, RPS6KA6, RRBP1, RSPH6A, RTN3, RUSC2, RXRA, SCARB1, SCGB2A1, SCN4A, SCPEP1, SCUBE3, SDHAF3, SEC62, SELENBP1, SEPHS1, SETDB2, SFXN2, SGK1, SIRT4, SKA2, SLA, SLC15A2, SLC16A13, SLC16A2, SLC18B1, SLC20A2, SLC25A15, SLC25A20, SLC25A33, SLC25A42, SLC26A4, SLC26A7, SLC27A4, SLC35A4, SLC38A12, SLC39A11, SLC39A14, SLC43A1, SLC45A4, SLC46A3, SLC4A4, SLC5A8, SLC67A2, SLC9A1, SLX4IP, SMAD6, SMAD9, SMIM30, SMYD4, SNPH, SNX11, SOD3, SORBS2, SPA17, SPATA2, SPATA7, SPMIP4, SQLE, SRP19, ST6GAL1, ST7, STARD13, STK25, STK40, STMP1, SUOX, SUSD5, SYBU, SYNE1, SYNGR1, SYPL2, SYT13, SYTL3, TADA2A, TADA2B, TAF8, TAPT1, TBC1D20, TBC1D24, TBC1D4, TCF7L1, TCFL5, TCTA, TCTN1, TEAD4, TEX261, TFCP2L1, TFF3, THAP9, THNSL1, TIMM17B, TIMM21, TIMMDC1, TLE1, TLE6, TLK2, TLN2, TMCO1, TMCO4, TMEM116, TMEM135, TMEM143, TMEM164, TMEM171, TMEM178B, TMEM218, TMEM220, TMEM230, TMEM254, TMEM37, TMEM38A, TMT1A, TNFRSF11B, TOM1L2, TOR2A, TP53INP2, TPMT, TPO, TPPP, TPST1, TPST2, TRIM58, TRIP4, TRIT1, TRMO, TRMT10A, TRMT5, TRMT9B, TSGA10, TSPAN33, TTYH2, TXNL1, TYSND1, TYW2, UBA5, UBE2O, UCHL5, UGT8, UNG, UQCC1, USP2, USP40, UST, VDAC3, VEGFA, VLDLR, WASF3, WBP1L, WFS1, WWOX, XPA, XPNPEP3, XPO6, YIPF1, YY1, ZBTB2, ZBTB25, ZC4H2, ZHX3, ZKSCAN5, ZNF138, ZNF275, ZNF287, ZNF30, ZNF346, ZNF433, ZNF438, ZNF480, ZNF589, ZNF652, ZNF684, ZNF704, ZNF775, ZNF862, ZNF875

Column: medi-104-e46769-s001.xlsx-Table_S4-Degree
Genes (10): COMP, FN1, GJB3, KIT, MMP7, MUC1, NCAM1, PPARGC1A, SLC26A4, TIMP1

Column: medi-104-e46769-s001.xlsx-Table_S4-DMNC
Genes (10): ADAMTS5, BMAL1, COMP, KIT, KLF15, MMP7, MUC1, PPARGC1A, RXRG, SDC4

Column: medi-104-e46769-s001.xlsx-Table_S4-MCC
Genes (10): ADAMTS5, COMP, FN1, KIT, MMP7, MUC1, NCAM1, PPARGC1A, SDC4, TIMP1

Column: medi-104-e46769-s001.xlsx-Table_S4-MNC
Genes (10): ADAMTS5, COMP, FN1, KIT, KLF15, MMP7, MUC1, NCAM1, SDC4, TIMP1

Column: medi-104-e46769-s001.xlsx-Table_S4-EPC
Genes (10): ADAMTS5, COMP, FN1, KIT, MMP7, MUC1, NCAM1, SDC4, SERPINA1, TIMP1
